Paper: PMC11165711
Source: Rummagene, which extracts columns of genes from supplementary tables. Genes are given as human symbols even where the study used another organism, and not in the table's order.

Column: CCHTS-27-1046.nxml-Table_2-Target
Genes (10): CCNA2, ESR1, HSP90AA1, MAPK14, NOS2, NR3C1, PIK3CG, PIM1, PTGS1, PTGS2
